Paper: PMC5928553
Source: Rummagene, which extracts columns of genes from supplementary tables. Genes are given as human symbols even where the study used another organism, and not in the table's order.

Column: bpl-3-bpl160034.nxml--Interactor
Caption: ranging from stem cell maintenance and proliferation to neuronal differentiation and maturation (Fig. 2, **Table 2**)  DNA methylation related proteins in AHNDNMT1DNMT1/DNMT3ADNMT3ATET1MeCP2MBD1
Genes (10): CHAF1A, HDAC3, MPG, ELAC2, SETDB1, SP1, RNF2, MDC1, ATF7IP2, ATF7IP
